Paper: PMC12974497
Source: Rummagene, which extracts columns of genes from supplementary tables. Genes are given as human symbols even where the study used another organism, and not in the table's order.

Column: pnas.2529187123.sapp.pdf-0-Antibody
Genes (14): ALKBH5, DNAJB1, FTH1, FTO, GPX4, IGF2BP3, MAP1LC3A, METTL3, NCOA4, TFRC, WTAP, YTHDC1, YTHDC2, YTHDF1
